Paper: PMC4670104
Gene lists read by software from the paper's tables and supplementary files (Rummagene). Names were converted to human gene symbols, whatever the organism studied; row order is not kept.

Column: pone.0144279.s003.xlsx-S3_Table-Unnamed_1
Caption: Separate verification analyses identified 41 (**S3 Table**)  Plasma Proteins Positively Associated with C-reactive protein (CRP) in 500 children.(XLSX)  Click here for additional data file
Genes (41): SAA2, HPR, CFHR5, DNAAF1, ORM1, CRP, RCN1, INTS13, SAA1, COG3, CFI, C2, NSUN6, CFB, TNIP1, MAN1A1, SERPINA3, ZZEF1, FGL1, LBP, C5, NOM1, ITIH4, F9, MAP3K14, HP, C9, APCS, S100A8, ACTR5, ORM2, MARK3, SAA4, ELL3, C4BPA, MED23, DNAH11, SERPINA10, ITIH3, EVI5, LRG1

Column: pone.0144279.s001.xlsx-S1_Table-Unnamed_1
Caption: plasma proteome that appears to covary with plasma AGP, as listed in Supporting Information (**S1**)  Plasma Proteins Positively Associated with α-1-Acid Glycoprotein (AGP) in 500 children (q<0.01, proteins ordered by q).(XLSX)  Click here for additional data file
Genes (83): DEFA1B, LYZ, CFI, GAPDH, MED23, S100A9, MYH10, TNIP1, CFB, MAN1A1, GRK6, COG3, SAA4, CRP, ZZEF1, ACOT9, ITIH4, APCS, ACTR5, HP, SERPING1, ORM1, CTSG, ITIH3, POLR3B, ORM2, NOM1, C5, LGALS3BP, SAA1, TGFBI, SERPINA10, ARMC3, EVI5, ARVCF, TTLL8, DNAH11, RAB36, SAA2, S100A8, F10, RCN1, LRG1, LBP, HPR, C9, CFH, FGA, INTS13, ITGAL, TBX22, VPS53, DNAAF1, NSUN6, CD14, LCN2, NEIL1, LRRIQ1, SERPIND1, MAP3K14, FGL1, ELL3, GGH, CFHR5, FGB, LRRCC1, SERPINA1, CDC42BPA, CEP350, SIPA1L1, ARHGDIB, AMER2, C2, HBB, ASGR2, C4BPA, CP, C4B, MARK3, SERPINA3, SCAF11, C4BPB, IL18

Column: pone.0144279.s002.xlsx-S2_Table-Unnamed_1
Caption: that appears to covary with plasma AGP, as listed in Supporting Information (S1 and **S2**)  Plasma Proteins Negatively Associated with α-1-Acid Glycoprotein (AGP) in 500 children (q<0.01, proteins ordered by q).(XLSX)  Click here for additional data file
Genes (119): AOC3, ATRN, CDH5, MMRN2, DPP4, CHL1, APOA2, BTD, ICOSLG, APOH, APOC1, COMP, KLF17, HRG, HSPG2, QSOX1, SELENOP, ITGA2, TNXB, TCN1, A2M, MMP2, PLTP, WBP4, EIF2D, SERPINA5, MCAM, MRC2, PON1, AKAP9, LAMP2, APOM, SHH, PLA2G7, CILP2, IFRD2, KLHL34, COL6A3, C1QTNF3, AFM, IL6ST, PHACTR3, CLU, TIMP2, APOA1, GPLD1, NEXMIF, SHBG, CNTN1, BCHE, MASP1, KNG1, SLC3A2, COL11A2, CLEC3B, CD109, TTR, COL6A1, JADE1, ALB, CHAD, CDH13, CRTAC1, RBP4, CSPG4, HGFAC, CD99, NFIL3, SERPINA4, ANTXR1, AHSG, GSN, COL1A1, ITIH1, MACF1, CFAP210, SPARCL1, ITIH2, PPM1M, APOA4, ANPEP, F5, PHOX2B, KLKB1, PROCR, IL1RAP, NCAM1, FSTL1, HEG1, PATJ, ENPP2, LCAT, NEO1, MINPP1, F13A1, VASN, PON3, IGFBP3, TPD52L1, PEPD, ANTXR2, SERPINF1, PCYOX1, LYVE1, ABI3BP, LUM, PCOLCE, POSTN, SERPINF2, CD93, OLFM1, PGLYRP2, SERPINC1, FAP, IGFALS, OMD, THBS4, PI16, TNC

Column: pone.0144279.s005.xlsx-S5_Table-Unnamed_1
Caption: and children without any symptoms, passing a false discovery significance threshold of q <0.01 (**S5 Table**)  Differentially abundant plasma proteins between children with at least one morbidity episode and children without any symptoms (q<0.01, proteins ordered by q).(XLSX)  Click here for additional data file
Genes (27): SAA1, ICOSLG, SERPINA3, CDH5, LUM, ANTXR2, APOA2, C9, PI16, COMP, ANTXR1, ORM1, C5, THBS4, ITGAL, HP, SHBG, ZZEF1, TNIP1, ITIH3, HPR, SERPIND1, C2, LRG1, ORM2, MAP3K14, CRP

Column: pone.0144279.s004.xlsx-S4_Table-Unnamed_1
Caption: Separate verification analyses identified 41 (S3 Table) and 40 (**S4 Table**)  Plasma Proteins Negatively Associated with C-reactive protein (CRP) in 500 children.(XLSX)  Click here for additional data file
Genes (40): RBP4, DPP4, APOA1, APOA4, ANTXR2, SHBG, SERPINA4, TIMP2, APOH, IFRD2, BTD, COMP, SERPINC1, AFM, PCYOX1, KLHL34, MASP1, GSN, LUM, A2M, CD93, SPARCL1, TTR, ITIH2, AHSG, APOA2, CDH5, HRG, COL6A3, TNXB, GPLD1, SERPINA5, NEXMIF, PGLYRP2, CLEC3B, QSOX1, PCOLCE, MACF1, ATRN, PI16
